Paper: PMC12751618
Source: Rummagene, which extracts columns of genes from supplementary tables. Genes are given as human symbols even where the study used another organism, and not in the table's order.

Column: 12014_2025_Article_9574.nxml-Table_2-Protein
Genes (16): CCL20, CCL5, CD27, CD274, CD40, CX3CL1, CXCL1, CXCL5, HGF, IL10, IL6, MMP9, TEK, TIMP1, TNFRSF18, VEGFA

Column: 12014_2025_Article_9574.nxml-Table_4-Protein
Genes (15): CCL20, CCL5, CD27, CD274, CD40, CX3CL1, CXCL1, CXCL5, HGF, IL6, MMP9, TEK, TIMP1, TNFRSF18, VEGFA
